Paper: PMC10875132
Gene lists read by software from the paper's tables and supplementary files (Rummagene). Names were converted to human gene symbols, whatever the organism studied; row order is not kept.

Column: fphar-15-1308686.nxml-TABLE_4-Gene_ID_Panel_B
Genes (50): AKT3, BAIAP3, CACNG4, CACNG6, CASP8, CCNB1, CCNE1, CDC25A, CDKN1A, CDKN1C, CDKN2D, CHEK2, COL2A1, COL4A5, CREB5, DUSP6, EFNA5, ERBB2, FANCL, FGF11, FOS, HOXA9, HSPB1, IDH1, IGF1R, IL20RA, IRS1, ITGA2, ITGA3, JAG2, KIT, LEFTY1, LIG4, MAP2K1, MAP3K1, MAPK8IP1, MAPT, MED12, MLF1, MYCN, PBX1, PIK3R3, PPARGC1A, PRKCA, RPS27A, RPS6KA6, STAT1, THEM4, TLX1, TNFSF10
